Gene lists read by software from the paper's tables and supplementary files (Rummagene). Names were converted to human gene symbols, whatever the organism studied; row order is not kept.

Genes (8): BBS9, SUPT20H, C5, C7, C6, C9, C2, C4A
Column: c-78-00629.nxml--Unnamed_2

Genes (5): PLAC8, C6, C2, C7, C3
Column: c-78-00629.nxml--Component_angles

Paper: PMC9635589
